Paper: PMC5261553
Source: Rummagene, which extracts columns of genes from supplementary tables. Genes are given as human symbols even where the study used another organism, and not in the table's order.

Column: pmed.1002221.s010.docx-0-Nearest_gene
Caption: locus (i.e., 0, 1, or 2 BMI-raising alleles). The weights used are provided in **S1 Table**  Details of the BMI SNPs obtained from genotyping and imputation.(DOCX)  Click here for additional data file
Genes (93): ADCY3, AGBL4, ASB4, ATP2A1, BDNF, CADM1, CADM2, CALCR, CBLN1, CCDC171, CLIP1, CREB1, DMXL2, DNAJC27, EHBP1, ELAVL4, EPB41L4B, ERBB4, ETS2, ETV5, FAIM2, FANCL, FHIT, FIGN, FOXO3, FPGT-TNNI3K, FTO, FUBP1, GALNT10, GBE1, GNAT2, GNPDA2, GPRC5B, GRID1, GRP, HHIP, HIF1AN, HIP1, HNF4G, HSD17B12, IFNGR1, ILRUN, INO80E, KAT8, KCNK3, KCTD15, LINGO2, LMX1B, LRP1B, MAP2K5, MC4R, MTCH2, MTIF3, NAV1, NEGR1, NLRC3, NRXN3, NT5C2, NUDT3, OLFM4, PGPEP1, PRKD1, PRKN, PTBP2, QPCTL, RABEP1, RALYL, RARB, RASA2, RMC1, RPL27A, RPTOR, SBK1, SCARB2, SEC16B, SH2B1, SLC39A8, SMG6, STXBP6, TAL1, TCF7L2, TFAP2B, TLR4, TMEM160, TMEM18, TNNI3K, TOMM40, TRIM66, UBE2E3, USP37, ZBTB10, ZFP64, ZNF608
